Source: Rummagene, which extracts columns of genes from supplementary tables. Genes are given as human symbols even where the study used another organism, and not in the table's order.

Genes (13): ATR ATRIP BRCA1 CHEK1 ETAA1 HDAC1 MTA1 RBBP4 RPA1 RPA2 TCEAL1 TOPBP1 ZNF827
Column: 41467_2024_46578_MOESM1_ESM.pdf-1-Target

Paper: PMC10933417
